Paper: PMC7391519
Gene lists read by software from the paper's tables and supplementary files (Rummagene). Names were converted to human gene symbols, whatever the organism studied; row order is not kept.

Column: 12920_2020_756_MOESM2_ESM.xlsx-up_B_vs_A-Unnamed_22
Caption: 1**2**  Additional file 2: Supplementary Data 2. Detail information of the differentially expressed circRNAs identified in this study – see Full Excel version
Genes (157): UBAP2 MINDY3 PLOD2 HIPK3 FARSA MORC3 SLC37A3 PHLDB2 CLEC16A TFEC UBXN7 FKBP8 CORO1C SMARCA5 KMT2E ZNF91 YPEL2 CDYL CLK1 HLA-DRB1 ATRX ASXL1 VAPB CFLAR RBM39 BABAM1 SFMBT2 FGGY BMPR2 STK39 EXOC6B SPATA7 ZNF148 SMAD2 SAMD4A PLEKHM3 RAB3IP OMA1 ATP5F1C TRPC1 CAMSAP1 ZNF532 SETD3 KMT2C WASHC3 CEP192 MAN1A2 GLIS2 FNDC3B FTO PCNX2 ZMYM4 MTCL1 DAP3 NSD1 IQGAP1 ABCC1 UBE2D2 ZNF430 KANSL1 ACVR2A LYPLAL1 DOCK11 ARID1A UBR3 GRHPR TPST1 ZKSCAN1 MVP HPS5 FBXW7 DYNC1H1 SCMH1 SCLT1 ZNF608 MGA PTTG1IP DENND4C SLC45A4 CCZ1B PILRB DIAPH1 VMP1 SEMA4B BMP1 FAM13B N4BP2L2 PCMTD1 FARS2 FANCL SAFB2 NOM1 GPATCH1 NCOA2 ZNF292 UIMC1 SPPL3 HPCAL1 PTK2 C3 NFATC3 UBE3A FCHO2 ASH1L FGD4 ASAP1 UBC EPS15 PLPBP FBXW4 MYO9B ARHGAP26 BACH1 ZBTB20 VAMP3 ARHGEF28 REPS2 EHBP1 NRIP1 ARHGEF12 HP1BP3 ZNF609 ZNF394 SLC8A1 ZNF208 STAMBPL1 TTC13 GSE1 ELK4 EGLN3 CLPX RELL1 COA1 PTPRA DISC1 FAM114A2 MED13L RNF13 RARS1 LRP6 NBPF1 FAM193B FKBP3 GOLPH3 ZBTB44 DNM2 SMO ZNF124 TRAPPC8 HLA-C CHD9 FAM228B SHOC2 ARHGAP10 IKBKB HLA-G CSNK1G3
